Paper: PMC12883692
Source: Rummagene, which extracts columns of genes from supplementary tables. Genes are given as human symbols even where the study used another organism, and not in the table's order.

Column: FSN3-14-e71520.nxml-TABLE_1-Groups
Genes (6): PRB3, CLIC1, BAG6, MSH5, GPANK1, C6orf47
